Source: Rummagene, which extracts columns of genes from supplementary tables. Genes are given as human symbols even where the study used another organism, and not in the table's order.

Genes (46): ACADVL, ANXA2, ARHGDIB, AUP1, CHMP4B, COPB2, CORO1A, CS, CTSS, DAP, FABP4, GOT2, GRPEL1, HSP90AA1, HSPA9, HSPB1, HYOU1, LAMTOR5, LDAH, LSS, MAN2B1, MDH2, MYH7, MYH9, MYL12B, MYL6, NPC2, P4HB, PARK7, PDIA3, PDIA4, PLIN2, PRKAB2, PRKAG2, PSAP, RAB11B, RAB6B, RHOA, RPS27A, SCARB2, SUCLG1, UBB, UBC, VIM, YWHAE, YWHAQ
Column: viruses-16-00923.nxml-Table_1-Gene

Paper: PMC11209609
